Gene lists read by software from the paper's tables and supplementary files (Rummagene). Names were converted to human gene symbols, whatever the organism studied; row order is not kept.

Genes (5): TECR, ZMYND10, CIC, TP63, GPR180
Column: jof-07-00684.nxml--Antifungal_Agent
Caption: Results of the susceptibility testing of 36 T. quinckeanum strains are given in **Table 4**  Antifungal susceptibility of 36 Trichophyton quinckeanum strains by EUCAST reference method E.Def 11.0Reading MethodFLUTERITRKETCLOAMOCICEFI

Paper: PMC8465542
